Gene lists read by software from the paper's tables and supplementary files (Rummagene). Names were converted to human gene symbols, whatever the organism studied; row order is not kept.

Genes (11): THAP1 THAP10 THAP11 THAP2 THAP3 THAP4 THAP5 THAP6 THAP7 THAP8 THAP9
Column: 13059_2014_485_MOESM3_ESM.docx-0-Gene

Paper: PMC4224696
